Paper: PMC11940623
Gene lists read by software from the paper's tables and supplementary files (Rummagene). Names were converted to human gene symbols, whatever the organism studied; row order is not kept.

Column: cancers-17-01009.nxml-Table_1-Sirtuin_SIRT
Genes (7): SIRT1 SIRT2 SIRT3 SIRT4 SIRT5 SIRT6 SIRT7

Column: cancers-17-01009.nxml-Table_2-Targeted_Sirtuin_SIRT
Genes (6): SIRT1 SIRT2 SIRT3 SIRT4 SIRT5 SIRT6
